Gene lists read by software from the paper's tables and supplementary files (Rummagene). Names were converted to human gene symbols, whatever the organism studied; row order is not kept.

Genes (150): ABTB3 ACSL1 ACSL6 ACSM3 ACTB ACTG1 ADAM8 ADCY9 AGPAT5 AHR AIF1 ANGPT2 ANK3 ANKRD13A ANKRD55 ANXA1 ANXA3 AOAH APOBEC3A AQP9 ARG1 ARHGAP4 ARHGDIB ARHGEF11 ARMH1 ARPC2 ARPC3 ARRB1 ARRB2 ARRDC3 ARRDC4 ASCL2 ASGR2 ASNS ATF4 ATG16L2 ATP5F1B ATP5F1E ATP5MC2 AXIN2 B2M B3GNT5 BAIAP3 BATF2 BAZ2A BCL11B BCL7A BEST1 BHLHE40 BMX BPI BST1 BTNL3 C1orf21 C5AR1 CACNG6 CAMP CASP1 CCL2 CCL3 CCL4 CCL5 CCNJL CCR2 CCR3 CCT2 CD14 CD160 CD163 CD2 CD247 CD27 CD28 CD300LF CD33 CD36 CD3D CD3E CD3G CD63 CD69 CD74 CD8A CD8B CD93 CDK6 CDKN2D CEACAM6 CEACAM8 CEBPA CEBPB CFD CFP CHI3L1 CHI3L2 CHPT1 CITED2 CLC CLEC12A CLEC1A CLEC2B CLEC2D CLEC4E CLEC7A CMKLR1 CMTM2 COL18A1 COTL1 COXFA4L3 CPVL CR1 CREB5 CRY1 CSF1R CSF3R CSGALNACT1 CST3 CST7 CSTA CSTB CTSD CTSG CTSW CX3CR1 CXCL2 CXCR1 CXCR2 CYBA CYBB CYP1B1 CYP27A1 CYP4F2 CYP4F3 DAZAP2 DBI DDIT3 DDIT4 DEF8 DEFA3 DEFA4 DENND2D JAML MPC1 NSG1 RAB5IF RGCC S1PR3 THEMIS2 VSIR YBX3
Column: DataSheet_2.xlsx-SUPPLEMENTARY_TABLE_S4-Supplementary_Table_S4_Genes_differentially_expressed_among_studies_pfp_0_05
Caption: Click here for additional data file

Genes (146): ADGRE2 ADGRE3 CFAP92 CXCL8 CYRIA DGKA DHRS9 DNAJA4 DNAJB1 DOCK4 DOCK5 DTX1 DUSP1 DUSP2 DUSP6 DYNLL1 DYSF EEF1A1 EFHD2 EGR1 EIF1 EIF3H EIF4G2 EMP1 ETV7 EZR F2RL1 FCER1G FCGR2A FCGR3A FCN1 FFAR2 FGFBP2 FGL2 FGR FOS FOSB FPR1 FTH1 FYB1 G0S2 GADD45B GADD45G GAPDH GASK1B GATA3 GBP1 GBP2 GBP5 GIMAP4 GIMAP5 GIMAP6 GIMAP7 GIT2 GLIPR1 GLIPR2 GLUL GMFG GNAQ GNB4 GNLY GOLGA8A GPAT2 GPR162 GPR183 GRN GSDMB GTSF1 GZMA GZMB GZMH GZMK H1-2 H1-3 H2AC19 H2BC21 H3-3A H3-3B HBA2 HBB HCK HEY1 HIF1A HINT1 HIP1R HK2 HLA-B HLA-C HLA-DPA1 HLA-DRA HLA-DRB1 HNRNPA1 HOMER3 HSP90AA1 HSP90B1 HSPA1A HSPA5 HSPA6 ICOS ID2 IER2 IER5 IFI30 IFI44 IFI44L IFIT1 IFIT2 IFIT3 IFITM1 IFITM2 IFITM3 IL13RA1 IL15 IL32 IL5RA IL7R INPP4B IPCEF1 IRF8 ISCU ISG15 ITGA4 ITGA5 ITGAL ITGB2 ITGB5 ITK ITM2B JUNB JUND KCNE3 KCNJ15 KCNQ1 KCTD12 KDM5A KLF10 KLF2 KLF3 KLF4 KLF6 KLRB1 KLRK1 NIBAN1 RETREG1 RIPOR2 SINHCAF
Column: DataSheet_2.xlsx-SUPPLEMENTARY_TABLE_S4-Unnamed_2
Caption: Click here for additional data file

Genes (146): IRAG2 KRT23 L1TD1 LAG3 LAIR2 LAMP3 LCP1 LCP2 LDHA LDHB LGALS1 LGALS2 LILRA5 LMNA LMO2 LPAR6 LPCAT2 LRRC4 LST1 LTB MAFB MAL MARCKS MARCO MBOAT2 MCL1 MGAM MGAT4A MME MNDA MS4A3 MS4A4A MS4A6A MSI2 MT2A MXD1 MYCL MYL6 MYLIP MYLK MYO1F MYOM2 NACA NAMPT NELL2 NETO1 NFKBIA NKG7 NOSIP NR6A1 NT5E OASL OAZ1 OLFM4 OS9 OSBPL5 PCBP3 PDE1B PEBP1 PER1 PFDN5 PFN1 PI3 PIM1 PIM3 PLAC8 PLEKHA2 PLIN5 PNMA2 PNMA8A PPP1R9A PROK2 PRR13 PTGER4 PTGS2 PTMA PTPN6 PXN RGS2 RHOB RILPL2 RNF130 RPL11 RPL35A RPL37A RPL39 RPL41 RPL6 RPL8 RPLP0 RPLP1 RPLP2 RPS12 RPS14 RPS2 RPS20 RPS24 RPS26 RPS29 RPS4Y1 RPS8 RSAD2 RSRC2 RUNX3 S100A10 S100A11 S100A4 S100A6 S100A8 S1PR3 SAMD12 SAT1 SELL SERINC5 SERPINA1 SF1 SFTPB SGK1 SH2D1A SIDT2 SIK1 SLC25A3 SLC2A3 SMAD3 SNX2 SPI1 SSH2 STAT6 STRAP TALDO1 TANC2 TBC1D9 THBD TLR8 TMEM51 TMSB4X TNF TNFAIP2 TNFRSF12A TNFRSF1B TPI1 TRAT1 TRIM22 TSC22D3 TSPAN13 TUBB6
Column: DataSheet_2.xlsx-SUPPLEMENTARY_TABLE_S4-Unnamed_4
Caption: Click here for additional data file

Genes (19): TXNIP TYROBP UBC UCHL1 UTS2 VASH1 VASP VCAN VIM WSB2 ZAP70 ZFAND6 ZFP36 ZFP36L1 ZFP36L2 ZNF266 ZNF300 ZNF683 ZNF711
Column: DataSheet_2.xlsx-SUPPLEMENTARY_TABLE_S4-Unnamed_6
Caption: Click here for additional data file

Genes (147): ADTRP APOD ARF1 BCAS4 BCL2 CABLES1 CACNB2 CAMK2D CCND3 CD200 CD22 CD37 CD52 CD53 CD79A CD79B CD81 CD82 CD83 CIRBP CNTNAP2 COCH COL9A2 CPNE5 CPSF1 CRIP1 CRIP2 CRIP3 CTLA4 CTSH CXCR4 CYB561A3 DLGAP4 DMRTA1 EEF2 EIF1B ENPP2 ETS1 FAU FCER2 FCGBP FCMR FCRL1 FCRL2 FCRL3 FCRL5 FCRLA FMOD FTL GNAS GRB2 GSTM2 GTSF1L H1-10 HDAC9 HLA-A HLA-DMA HLA-DOB HLA-DQA1 HLA-DQA2 HLA-DQB1 HLA-DQB2 HLA-DRB5 HLA-E ID3 IGFBP4 IL2RG IL4R JCHAIN JUN KCNN4 KIAA0040 LAPTM5 LENG8 LYZL4 MMP17 MS4A1 MYL9 NIBAN3 NOP53 NPTX1 NSMCE1 P2RY14 PALM2AKAP2 PDGFD PELI1 PHYHD1 PKIG PLPP5 PMAIP1 PNRC2 PPM1M PPP1R15A PRKCSH PROX1 PTPN1 PYHIN1 RACK1 RASGRP3 RCSD1 RHOA RHOBTB2 RPL13 RPL13A RPL18 RPL27 RPL28 RPL29 RPL3 RPL30 RPL36 RPL36AL RPL38 RPL5 RPS11 RPS16 RPS18 RPS19 RPS21 RPS25 RPS3 RPS4X RPS5 RPS6 RPS9 S100A9 SESN1 SLAMF6 SMAP2 SNRNP70 SNRPA STK32B TCL1A TLE5 TMSB10 TNFRSF13B TOP6BL TPT1 TRPM4 TSTD1 TXNDC5 UBB UCP2 VAMP2 VOPP1 ZBTB32 ZNF595
Column: DataSheet_2.xlsx-SUPPLEMENTARY_TABLE_S4-Unnamed_8
Caption: Click here for additional data file

Paper: PMC10561002
